Gene lists read by software from the paper's tables and supplementary files (Rummagene). Names were converted to human gene symbols, whatever the organism studied; row order is not kept.

Genes (29): ICAM1, P2RX3, DENND5A, TCAP, PLK1, UBE2H, UBE2M, PTEN, TMEM63B, UBE2J1, GAPDH, UBE2L3, NOG, DBI, UBE2K, SOST, UBE2I, UBE2D3, UBE2G1, UBE2E3, RHOQ, UBE2S, UBE2B, UBE2V1, CDC34, UBE2T, UBE2N, UBE2L6, UBE2C
Column: nar_gkm699_nar-01617-met-s-2007-File007.xls-Sheet1-Gene
Caption: [Supplementary Data]

Paper: PMC2094068
